Paper: PMC9767941
Gene lists read by software from the paper's tables and supplementary files (Rummagene). Names were converted to human gene symbols, whatever the organism studied; row order is not kept.

Column: 41467_2022_35328_MOESM4_ESM.xlsx-Supplementary_Data_1-Unnamed_1
Caption: Among the **1**  Supplementary Data 1-7
Genes (13): ATP8B4, CDK2AP1, DLEU7, EIF4G3, FADS2, PTH2R, RORA, TBCE, TBP, TENM3, TMCO5A, ZC3H15, ZNF718

Column: 41467_2022_35328_MOESM4_ESM.xlsx-Supplementary_Data_1-Unnamed_6
Caption: Among the **1**  Supplementary Data 1-7
Genes (18): ABCB9, B3GALNT2, CDK2AP1, FADS1, FADS2, FEN1, GGPS1, KMT5A, MPHOSPH9, MTRFR, OGFOD2, PIKFYVE, PITPNM2, RILPL2, TBCE, TMEM258, ZNF595, ZNF718

Column: 41467_2022_35328_MOESM4_ESM.xlsx-Supplementary_Data_3-Supplementary_Data_3_56_C-GWAS_suggestively_significant_lead_SNPs_and_their_replication_results
Caption: Among the **1**  Supplementary Data 1-7
Genes (54): ABLIM1, ATP8B4, AUTS2, BCL11B, BPGM, CASZ1, CCDC91, CDK2AP1, DENND1B, DHX35, DLEU7, EIF4G3, EPHA7, FADS2, FARSB, FOXA2, GLI3, GRM4, HDAC9, INTU, IRS2, KCTD15, KIF6, LHX8, LRRIQ1, MTX2, NFIA, PAX3, PRDM16, PRKCH, PTH2R, RNF144B, ROR2, RORA, RPE65, RPGRIP1L, RUVBL1, SATB2, SFRP2, SH3RF3, SIX2, SMG6, SUPT3H, TBCE, TBP, TBX15, TBX18, TBX3, TCF4, TENM3, TMCO5A, ZC3H15, ZNF214, ZNF718

Column: 41467_2022_35328_MOESM4_ESM.xlsx-Supplementary_Data_6-Unnamed_2
Caption: Among the **1**  Supplementary Data 1-7
Genes (47): ABCB9, ARID4B, ARL6IP4, B3GALNT2, CASZ1, CCDC91, CDK2AP1, DAAM2, EEFSEC, EIF4G3, FADS1, FADS2, FARSB, FEN1, FGB, FTCDNL1, FTO, GGPS1, KCTD15, KIF6, KMT5A, LHX9, MPHOSPH9, MTRFR, OGFOD2, PIKFYVE, PITPNM2, RILPL2, RPE65, RPGRIP1L, RUVBL1, SATB2, SEC61A1, SGPP2, SGSM2, SMG6, SUPT3H, TBCE, TBX3, TMEM258, TSPAN19, TSR1, WLS, ZNF214, ZNF595, ZNF718, ZNF732

Column: 41467_2022_35328_MOESM4_ESM.xlsx-Supplementary_Data_7-Unnamed_3
Caption: Among the **1**  Supplementary Data 1-7
Genes (32): ALX1, CALD1, CDK2AP1, CLIP1, DAAM2, DDOST, EEFSEC, FARSB, HP1BP3, LDLRAD2, LRRIQ1, OGFOD2, OGN, PDE6B, PITPNM2, PRKCH, RBL2, RHPN2, RILPL2, RNF175, ROR2, RUNX2, RUVBL1, SEC61A1, SIX2, SIX4, SRR, TBP, TBX18, TCF4, TOMM20, TRMT5

Column: 41467_2022_35328_MOESM4_ESM.xlsx-Supplementary_Data_7-Unnamed_5
Caption: Among the **1**  Supplementary Data 1-7
Genes (6): FARSB, OGN, RBL2, RNF175, ROR2, SPATA21
